Paper: PMC5480185
Gene lists read by software from the paper's tables and supplementary files (Rummagene). Names were converted to human gene symbols, whatever the organism studied; row order is not kept.

Column: 12872_2017_Article_588.nxml--Unnamed_0
Caption: of total RNA. According to gene sequences published in GenBank, primers showed in Table **2**  The sequence of primers in this studyAPC2P19ARFGSK3BROCK1ACTBCUL3GAPDH
Genes (7): ACTB APC2 CDKN2A CUL3 GAPDH GSK3B ROCK1
